Paper: PMC9988660
Gene lists read by software from the paper's tables and supplementary files (Rummagene). Names were converted to human gene symbols, whatever the organism studied; row order is not kept.

Column: mmc1.docx-1-Gene
Caption: Multimedia component 1
Genes (57): DHRS12 TMEM102 SH3BP5 PDE5A PRX DIP2A PRKCG LARP1B BACE2 TXNRD1 ODF2 MSLN ERG GRK4 KCNJ14 SCMH1 LVRN HYAL3 RGS3 ZNF92 AKR1C2 PTK7 RECQL5 WIF1 UGT1A6 NFASC FAM131A MAP2 PCDHGB7 BMX BBC3 SUV39H2 DEPDC5 TRPV1 TMEM68 MIER1 B3GALNT1 TRIM9 CD82 HSD11B1L TNRC6C UCN PPP1R12B HPS1 PPP1R14D VEGFA CCDC24 ZNF442 DDHD1 SEC23B PPM1B DBF4B CCNB1IP1 BDNF FBLIM1 SLC41A3 PRDX5

Column: mmc1.docx-2-Gene
Caption: Multimedia component 1
Genes (5): UCN PRKCG WIF1 TRIM9 BCL2
